Paper: PMC6454596
Source: Rummagene, which extracts columns of genes from supplementary tables. Genes are given as human symbols even where the study used another organism, and not in the table's order.

Column: 12881_2019_Article_772.nxml--Gene
Caption: Among the 45**2**  Genetic variants from PharmGKB (P-value < 0.01) and ClinVar (BH adjusted P-value < 0.05) databases which demonstrated highly significant differences in allele frequency between NVSB and NFEFABP1ESR2ULK3DHFRFCGR2ACTHFMO3AGTCEP68TIRAPDRD3NOS3FCGR3BTYROCA2RBM8ASLC4A1CHEK2MC1R
Genes (19): CHEK2 CEP68 FMO3 ULK3 OCA2 MC1R FCGR3B SLC4A1 FCGR2A TYR NOS3 FABP1 ESR2 DHFR DRD3 RBM8A AGT CTH TIRAP
